Paper: PMC11328548
Gene lists read by software from the paper's tables and supplementary files (Rummagene). Names were converted to human gene symbols, whatever the organism studied; row order is not kept.

Column: mmc1.pdf-1-Gene
Genes (36): ALMS1, APRT, AQP2, ATP6V0A4, ATP6V1B1, AVPR2, CACNA1S, CASR, CD2AP, CLCN5, CLCNKB, CLDN10, CLDN16, COL4A5, COQ8B, CUBN, FAT1, GRHPR, HNF4A, HOGA1, INF2, KCNJ1, LMX1B, NPHS1, NUP107, OCRL, PHEX, REN, SCN4A, SCNN1A, SETD5, SLC12A1, SLC12A3, SLC4A1, SLC7A9, TTC21B

Column: mmc1.pdf-2-LAMA5
Genes (30): ACTN4, ALMS1, ANLN, ARHGAP24, CD46, CFHR5, CLCNKB, COL4A1, COL4A3, COL4A4, COL4A5, FAN1, FAT1, FN1, ITGB4, LAMB2, LRP5, MEFV, MYH9, MYO1E, NPHS2, NUP93, PKHD1, PLCE1, SAMD9, SLC3A1, SMARCAL1, TRPC6, TSC1, WT1

Column: mmc1.pdf-3-MYO1E
Genes (32): ACTN4, ANKRD11, BBS1, BRCA1, CC2D2A, CFHR5, CFI, CLCN5, COL4A1, COL4A3, COL4A4, COL4A5, CTNS, CUBN, DNAJB11, FAT1, GANAB, GATA3, HNF1B, IFT140, MUC1, NPHS2, OCRL, PKD1, PKD2, PKHD1, PRKCSH, SLC4A1, SRCAP, TSC2, UMOD, WDR19

Column: mmc1.pdf-4-ALMS1
Genes (35): ADCY10, AHI1, BBS10, BBS2, BBS7, CEP164, CEP290, CEP83, COL4A1, COL4A4, CPLANE1, CTNS, DNAAF11, DYNC2H1, HNF1B, IFT140, IFT172, INVS, IQCB1, MKKS, MUC1, NOTCH2, NPHP1, NPHP3, NPHP4, NPHS2, PKD1, PKHD1, RMND1, RPS6KA3, SEC63, TMEM67, TTC21B, UGT1A1, UMOD

Column: mmc1.pdf-5-NPHP1
Genes (37): ACE, ADAMTS13, BBS10, BICC1, BMP4, C3, CD46, CFB, CFH, CFHR1, CFHR3, CFHR5, CFI, CHD1L, COL4A4, EDN1, EYA1, FAN1, FLG, FRAS1, FREM1, GATA3, HDAC8, HNF1B, JAG1, KMT2D, NPHP4, PAX2, PKHD1, PLG, REN, RET, ROBO2, SALL1, STXBP1, THBD, TTC21B

Column: mmc1.pdf-6-NPHP1
Genes (17): ANLN, APRT, AVPR2, COL4A1, COL4A3, COL4A5, DGKE, FLCN, FLNA, HOGA1, MED13L, MYH9, NPHP3, NPHS2, PRKCSH, UMOD, WT1

Column: mmc1.pdf-7-Entity_Name; mmc1.pdf-7-Gene_Symbol; mmc1.pdf-7-HGNC
Genes (40): ACE, ACTG2, ACTN4, AFF3, AGT, AGTR1, AGXT, AHI1, AIRE, ALG5, ALG8, ALG9, ALMS1, ALPL, AMMECR1, AMN, ANKS6, ANOS1, AP2S1, APOA1, APOE, APRT, AQP2, ARHGDIA, ARL13B, ARL6, ATP1A1, ATP6V0A4, ATP6V1B1, AVP, AVPR2, BBS1, BBS10, BBS12, BBS2, BBS4, BBS5, BBS7, BBS9, BCS1L

Column: mmc1.pdf-8-BNC2; mmc1.pdf-8-BNC2_1; mmc1.pdf-8-HGNC_30988
Genes (38): BSND, C3, CA2, CACNA1D, CACNA1H, CACNA1S, CASR, CC2D2A, CD151, CD2AP, CD46, CDC73, CDKN1B, CDX2, CELSR3, CENPF, CEP164, CEP290, CEP55, CEP83, CFB, CFH, CFHR1, CFHR2, CFHR3, CFHR5, CFI, CHD7, CHRNA3, CLCN2, CLCN5, CLCNKB, CLDN10, CLDN16, CLDN19, CNNM2, COL4A1, COL4A3

Column: mmc1.pdf-9-COL4A4; mmc1.pdf-9-COL4A4_1; mmc1.pdf-9-HGNC_2206
Genes (36): COL4A4, COL4A5, COQ2, COQ6, COQ8B, CPT2, CRB2, CSPP1, CTNS, CTU2, CUBN, CUL3, CYP11B1, CYP11B2, CYP17A1, CYP21A2, CYP24A1, CYP27B1, CYP2R1, DAAM2, DCDC2, DGKE, DHCR7, DLC1, DLG5, DMP1, DNAJB11, DYNC2H1, DYRK1A, DZIP1L, EHHADH, ENPP1, EXOC3L2, EYA1, FAH, FAM111A

Column: mmc1.pdf-10-FAM20C; mmc1.pdf-10-FAM20C_1; mmc1.pdf-10-HGNC_22140
Genes (34): CCNQ, FAN1, FAT1, FGA, FGF23, FN1, FOXI1, FOXP1, FRAS1, FREM1, FREM2, GALNT3, GANAB, GATA3, GATM, GCM2, GDF6, GFRA1, GLA, GLI3, GNA11, GNAS, GON7, GPC3, GREB1L, GRHPR, GRIP1, GSN, HAAO, HNF1B, HNF4A, HOGA1, HOXA13, HPRT1

Column: mmc1.pdf-11-HS2ST1; mmc1.pdf-11-HS2ST1_1; mmc1.pdf-11-HGNC_5193
Genes (38): HSD11B2, HSD3B2, HSPA9, IFT122, IFT140, IFT172, IFT27, IFT43, IFT74, INF2, INPP5E, INVS, IQCB1, ITGA3, ITGA8, ITSN1, ITSN2, JAG1, KANK2, KCNA1, KCNJ1, KCNJ10, KCNJ16, KCNJ5, KDM6A, KIF14, KLHL3, KMT2D, KYNU, LAGE3, LAMA5, LAMB2, LCAT, LIFR, LMX1B, LRIG2, LRP2, LRP4

Column: mmc1.pdf-12-LZTFL1; mmc1.pdf-12-LZTFL1_1; mmc1.pdf-12-HGNC_6741
Genes (36): MAFB, MAGED2, MAGI2, MAPKBP1, MEN1, MKKS, MKS1, MMACHC, MMUT, MOCOS, MUC1, MYH9, MYO1E, MYOCD, NADSYN1, NEK1, NEK8, NFIA, NIPBL, NLRP3, NOS1AP, NOTCH2, NPHP1, NPHP3, NPHP4, NPHS1, NPHS2, NPNT, NR3C1, NR3C2, NUP107, NUP133, NUP160, NUP85, NUP93, OCRL

Column: mmc1.pdf-13-OFD1; mmc1.pdf-13-OFD1_1; mmc1.pdf-13-HGNC_2567
Genes (36): OSGEP, P3H2, PAN2, PAX2, PBX1, PCBD1, PDE3A, PDSS2, PHEX, PKD1, PKD2, PKHD1, PLCE1, PMM2, PODXL, PRKCSH, PTH, PTH1R, PTPRO, REN, RET, RMND1, ROBO1, ROBO2, ROR2, RPGRIP1L, RRAGD, RRM2B, SALL1, SALL4, SARS2, SCARB2, SCLT1, SCN4A, SCNN1A, SCNN1B

Column: mmc1.pdf-14-SDCCAG8; mmc1.pdf-14-SDCCAG8_1; mmc1.pdf-14-HGNC_10671
Genes (40): SEC61A1, SEC63, SGPL1, SHROOM4, SLC12A1, SLC12A3, SLC20A1, SLC22A12, SLC2A2, SLC2A9, SLC34A1, SLC34A3, SLC36A2, SLC3A1, SLC4A1, SLC4A4, SLC5A2, SLC6A19, SLC6A20, SLC7A7, SLC7A9, SMARCAL1, SON, STRA6, STRADA, STX16, TBC1D1, TBC1D8B, TBCE, TBX18, TBX6, TCTN2, TCTN3, TFAP2A, TMEM138, TMEM216, TMEM231, TMEM237, TMEM260, TMEM67

Column: mmc1.pdf-15-TOP2B; mmc1.pdf-15-TOP2B_1; mmc1.pdf-15-HGNC_11990
Genes (37): DYNC2I1, IFT54, TP53RK, TPRKB, TRAP1, TRIM8, TRPC6, TRPM6, TSC1, TSC2, TSEN2, TTC21B, TTC8, TULP3, TXNDC15, UMOD, VDR, VHL, VIPAS39, VPS33B, WBP11, WDPCP, WDR19, WDR35, WDR44, WDR72, WDR73, WLS, WNK1, WNK4, WNT5A, WT1, XDH, XPNPEP3, YRDC, ZIC3, ZMYM2
